Paper: PMC3521215
Source: Rummagene, which extracts columns of genes from supplementary tables. Genes are given as human symbols even where the study used another organism, and not in the table's order.

Column: 1471-2164-13-S7-S12.nxml--Gene_symbol; 1471-2164-13-S7-S12.pdf-4-Gene
Caption: 1.65 to obtain a primary set of candidates. As a result, a total of 7**2**  EST counts and odd ratios of 11 well-known cancer-related genes present in our list of DEGsBCANKRT14KRT16MMP11MUC1VEGFAAGRNCOL3A1MMP1EGFRAFP
Genes (11): AFP, AGRN, BCAN, COL3A1, EGFR, KRT14, KRT16, MMP1, MMP11, MUC1, VEGFA
